Paper: PMC12840805
Source: Rummagene, which extracts columns of genes from supplementary tables. Genes are given as human symbols even where the study used another organism, and not in the table's order.

Column: ijms-27-00736.nxml-Table_1-GPCR
Genes (18): AGTR1, BDKRB2, CCR5, CNR2, CX3CR1, CXCR4, EDNRA, GPER1, GPR37, GPR4, GPR65, GPR68, GPR75, P2RY12, S1PR1, S1PR2, S1PR3, S1PR4
